Paper: PMC9073734
Gene lists read by software from the paper's tables and supplementary files (Rummagene). Names were converted to human gene symbols, whatever the organism studied; row order is not kept.

Column: tlcr-11-04-572.nxml--Biomarker
Caption: 8 exLR markers (NFKBIA, NDUFB10, SLC7A7, ARPC5, SEPTIN9, HMGN1, H4C2, and lnc-PLA2G1B-2:3) were selected (**Table 2**)  Characteristics of differential expression of the eight markers for early LUAD detection identified in this studyNFKBIANDUFB10SLC7A7ARPC5SEPTIN9HMGN1H4C2lnc-PLA2G1B-2:3
Genes (7): ARPC5, H4C2, HMGN1, NDUFB10, NFKBIA, SEPTIN9, SLC7A7
